Source: Rummagene, which extracts columns of genes from supplementary tables. Genes are given as human symbols even where the study used another organism, and not in the table's order.

Genes (9): VIP, BCL2, GAPDH, CD163, CD68, CD80, TNF, MRC1, CD86
Column: fnins-17-1172740.pdf-2-Unnamed_0

Paper: PMC10339833
